Paper: PMC5553617
Gene lists read by software from the paper's tables and supplementary files (Rummagene). Names were converted to human gene symbols, whatever the organism studied; row order is not kept.

Column: NIHMS861288-supplement-2.xlsx-h_Validation-Unnamed_5
Genes (7): KDM1A MAX NFIB PDE11A PDGFRA PIK3CA RYR2

Column: NIHMS861288-supplement-2.xlsx-i_drivers_clonal_subclonal-Unnamed_13; NIHMS861288-supplement-2.xlsx-j_drivers_clonal_only-Unnamed_13
Genes (30): ACVR1 ATRX BAP1 BCOR BRAF CREBBP CTNNB1 DDX3X EGFR H3-3A H3C2 H3C3 IDH1 KDM5C MSR1 MTOR NF1 PBRM1 PDGFRA PIK3CA PIK3R1 PTCH1 PTEN RB1 SETD2 SMARCB1 SUFU TERT TP53 VHL

Column: NIHMS861288-supplement-2.xlsx-k_driver_details-Unnamed_7
Genes (14): ATRX BAP1 EGFR IDH1 KDM5C MTOR NF1 PBRM1 PIK3CA PTCH1 PTEN SETD2 TP53 VHL

Column: NIHMS861288-supplement-2.xlsx-l_CGC_DGIdb_genes-Unnamed_1
Genes (559): ABI1 ABL1 ABL2 ACKR3 ACSL3 ACSL6 ACVR1 AFDN AFF1 AFF3 AFF4 AKAP9 AKT1 AKT2 ALDH2 ALK AMER1 APC ARHGAP26 ARHGEF12 ARID1A ARID1B ARID2 ARNT ASPSCR1 ASXL1 ATF1 ATIC ATM ATP1A1 ATP2B3 ATR ATRX AXIN1 AXIN2 BAP1 BCL10 BCL11A BCL11B BCL2 BCL3 BCL6 BCL7A BCL9 BCOR BCR BIRC3 BLM BMPR1A BRAF BRCA1 BRCA2 BRD3 BRD4 BRIP1 BTG1 BUB1B CACNA1D CALR CAMTA1 CANT1 CARD11 CARS1 CASP8 CBFA2T3 CBFB CBL CBLB CBLC CCDC6 CCNB1IP1 CCND1 CCND2 CCND3 CCNE1 CD274 CD74 CD79A CD79B CDC73 CDH1 CDH11 CDK12 CDK4 CDK6 CDKN1B CDKN2A CDKN2C CDX2 CEBPA CEP43 CEP89 CHCHD7 CHEK2 CHIC2 CHN1 CIC CIITA CLIP1 CLP1 CLTC CLTCL1 CNBP CNOT3 CNTRL COL1A1 COL2A1 COX6C CREB1 CREB3L1 CREB3L2 CREBBP CRLF2 CRTC1 CRTC3 CSF3R CTNNB1 CUX1 CYLD DAXX DCTN1 DDB2 DDIT3 DDX10 DDX5 DDX6 DEK DICER1 DNM2 DNMT3A EBF1 ECT2L EGFR EIF3E EIF4A2 ELF4 ELK4 ELL ELN EML4 EP300 EPS15 ERBB2 ERBB3 ERC1 ERCC2 ERCC3 ERCC4 ERCC5 ERG ESR1 ETNK1 ETV1 ETV4 ETV5 ETV6 EWSR1 EXT1 EXT2 EZH2 EZR FAM131B FANCA FANCC FANCD2 FANCE FANCF FANCG FAS FBXO11 FBXW7 FCGR2B FCRL4 FEV FGFR1 FGFR2 FGFR3 FGFR4 FH FHIT FIP1L1 FLCN FLI1 FLT3 FLT4 FNBP1 FOXA1 FOXL2 FOXO1 FOXO3 FOXO4 FOXP1 FSTL3 FUBP1 FUS GAS7 GATA1 GATA2 GATA3 GMPS GNA11 GNAQ GNAS GOLGA5 GOPC GPC3 GPHN GRIN2A H3-3A H3-3B H3C2 H4C9 HERPUD1 HEY1 HIP1 HLA-A HLF HMGA1 HMGA2 HNF1A HNRNPA2B1 HOOK3 HOXA11 HOXA13 HOXA9 HOXC11 HOXC13 HOXD11 HOXD13 HRAS HSP90AA1 HSP90AB1 IDH1 IDH2 IGH IGK IGL IKBKB IKZF1 IL2 IL21R IL6ST IL7R IRF4 ITK JAK1 JAK2 JAK3 JAZF1 JUN KAT6A KAT6B KCNJ5 KDM5A KDM5C KDM6A KDR KDSR KIAA1549 KIF5B KIT KLF4 KLF6 KLK2 KMT2A KMT2C KMT2D KNL1 KRAS KTN1 LASP1 LCK LCP1 LHFPL6 LIFR LMNA LMO1 LMO2 LPP LRIG3 LSM14A LYL1 MAF MAFB MALT1 MAML2 MAP2K1 MAP2K2 MAP2K4 MAP3K1 MAP3K13 MAX MDM2 MDM4 MECOM MED12 MEN1 MET MITF MLF1 MLH1 MLLT1 MLLT10 MLLT11 MLLT3 MLLT6 MN1 MNX1 MPL MRTFA MSH2 MSH6 MSI2 MSN MTCP1 MUC1 MUTYH MYB MYC MYCL MYCN MYD88 MYH11 MYH9 MYO5A MYOD1 NAB2 NACA NBN NCKIPSD NCOA1 NCOA2 NCOA4 NCOR1 NDRG1 NF1 NF2 NFATC2 NFE2L2 NFIB NFKB2 NFKBIE NIN NKX2-1 NONO NOTCH1 NOTCH2 NPM1 NR4A3 NRAS NRG1 NSD1 NSD2 NSD3 NT5C2 NTRK1 NTRK3 NUMA1 NUP214 NUP98 NUTM1 NUTM2A NUTM2B OLIG2 OMD P2RY8 PAFAH1B2 PALB2 PATZ1 PAX3 PAX5 PAX7 PAX8 PBRM1 PBX1 PCM1 PCSK7 PDCD1LG2 PDE4DIP PDGFB PDGFRA PDGFRB PER1 PHF6 PHOX2B PICALM PIERCE2 PIK3CA PIK3R1 PIM1 PLAG1 PLCG1 PML PMS1 PMS2 POLE POT1 POU2AF1 POU5F1 PPARG PPFIBP1 PPP2R1A PPP6C PRCC PRDM1 PRDM16 PRF1 PRKAR1A PRRX1 PSIP1 PTCH1 PTEN PTPN11 PTPRB PTPRC PTPRK PWWP2A RABEP1 RAC1 RAD21 RAD51B RAF1 RALGDS RANBP17 RANBP2 RAP1GDS1 RARA RB1 RBM15 RECQL4 REL RET RHOA RHOH RMI2 RNF213 RNF43 ROS1 RPL10 RPL22 RPL5 RPN1 RSPO2 RSPO3 RUNX1 RUNX1T1 SBDS SDC4 SDHAF2 SDHB SDHC SDHD SET SETBP1 SETD2 SF3B1 SFPQ SH2B3 SH3GL1 SHTN1 SLC34A2 SLC45A3 SMAD4 SMARCA4 SMARCB1 SMARCD1 SMARCE1 SMO SND1 SNX29 SOCS1 SOX2 SPECC1 SPEN SPOP SRGAP3 SRSF2 SRSF3 SS18 SS18L1 SSX1 SSX2 SSX4 STAG2 STAT3 STAT5B STAT6 STIL STK11 STRN SUFU SUZ12 SYK TAF15 TAL1 TAL2 TBL1XR1 TBX3 TCEA1 TCF12 TCF3 TCF7L2 TCL1A TENT5C TERT TET1 TET2 TFE3 TFEB TFG TFPT TFRC THRAP3 TLX1 TLX3 TMPRSS2 TNFAIP3 TNFRSF14 TNFRSF17 TOP1 TP53 TPM3 TPM4 TPR TRA TRAF7 TRB TRD TRIM24 TRIM27 TRIM33 TRIP11 TRRAP TSC1 TSC2 TSHR TTL U2AF1 UBR5 USP6 VHL VTI1A WAS WDCP WIF1 WRN WT1 WWTR1 XPA XPC XPO1 YWHAE ZBTB16 ZCCHC8 ZMYM2 ZNF331 ZNF384 ZNF521 ZRSR2

Column: NIHMS861288-supplement-2.xlsx-m_DGIdb_details-Drug_-_gene_interactions_from_the_Drug_Gene_Interaction_database
Genes (361): ABCA1 ABCB4 ABCB5 ABCC9 ABCG1 ABL2 ACACA ACACB ACE2 ACSS1 ADAMTS5 ADCY2 ADCYAP1R1 ADRA1D ADRA2C ADRB3 AGTR2 AKT1 AKT2 ALB AMD1 APH1B APOB AR ARPC1B ART1 ASNS ASS1 ATM ATP4A ATP5F1B ATP7A ATP8A1 AVPR1B AZGP1 BCAT2 BHMT2 BIRC6 BRAF BRS3 CACNA1A CACNA1B CACNA1C CACNA1F CACNA1G CACNA1I CAD CARS2 CASP2 CATSPER1 CATSPER2 CCKBR CCND2 CCND3 CCT3 CDC25B CDKN1B CES2 CFD CFLAR CHM CHRM2 CHRNA10 CHRNA7 CKM CLCN2 CPS1 CRHR1 CRP CRTC2 CSF1R CXCR3 CYP11B1 CYP17A1 CYP1A1 CYP1A2 CYP4B1 DAPK1 DDR1 DHRS11 DLAT DNMT1 DNMT3A DOT1L DRD3 ECE1 EGFR EIF4E EPHB2 EPHX1 ERBB2 ERCC2 F5 FAAH2 FARS2 FARSA FDXR FFAR1 FGF1 FGFR3 FGFR4 FPGS FTCD FYN G6PD GABRA4 GABRG2 GALE GALR3 GAMT GART GATM GCAT GCGR GLP1R GLS GNAS GOT1 GPHN GPR83 GPRC6A GRIA4 GRID2 GRIK3 GRIK4 GRIN3B GRK5 GRM2 GSTT1 HAGH HCRTR1 HDAC5 HDAC6 HDAC8 HERC2 HRH1 HSD17B1 HSPA1L HTR3D HTR7 IARS1 ICAM1 IDH1 IFNAR1 IFNB1 IFNG IGSF10 IKBKB IKBKG IL4I1 IMPDH1 IPO4 IPO7 ITGA2B ITGA4 ITGA5 ITGAL ITGB3 ITGB5 ITPR3 JAK2 KCNA1 KCNA10 KCNB1 KCNB2 KCND3 KCNJ4 KCNMA1 KCNMB4 KCNN3 KCNN4 KCNT1 KCNT2 KCNU1 KDM1A KDM5C KDM6B KDR KIF11 KLC3 KLK6 KMT5A KYAT3 LCK LCT LIMK1 LPAR3 LRP2 MAN2A1 MAOB MAP1A MAP2 MAP2K6 MAP2K7 MAP3K7 MAP3K8 MAPK1 MAPK9 MCHR2 MDM2 ME1 MET METAP2 MICA MLNR MMP15 MMP16 MMP27 MMP9 MOCOS MST1R MTOR MYC NADSYN1 NAGA NAIP NALCN NCAN NEDD4L NEK11 NF1 NFKB1 NISCH NMNAT3 NOTCH1 NOTCH3 NPFFR1 NPY1R NR0B1 NR1D1 NRAS NRP1 NT5C2 NTSR1 OASL OAZ1 OPLAH OPRK1 P2RY10 P2RY14 P4HA1 PDC PDE10A PDE11A PDE2A PDE7A PDE7B PDE9A PDGFC PDGFRA PDHA1 PDHA2 PDK4 PFAS PFKFB4 PGGT1B PHOSPHO1 PI4K2A PI4KA PIK3C2B PIK3CA PIK3CD PIK3CG PIK3R2 PIK3R5 PKD2L1 PLAUR PLCL1 PLEKHA1 POLE POLE2 POLE3 PRKCB PRKCE PRKCZ PRKDC PRRC2A PSMD10 PSMD9 PSME3 PTAFR PTCH1 PTDSS1 PTDSS2 PTEN PTGIS PTK2B PTPRS PVR PYGL RAB9A RAF1 RARA RIPK2 ROCK1 RORA RORC ROS1 RPL13A RPS6KA1 RRM1 RYR1 RYR2 RYR3 S1PR2 SCN10A SCN4A SCN5A SCN8A SCNN1A SCNN1D SGPL1 SHMT2 SIGLEC1 SIRT2 SLC12A3 SLC12A7 SLC1A7 SLC29A4 SLC38A3 SLC6A14 SLC7A1 SLC7A3 SLC7A4 SLCO1B1 SLCO2B1 SMOX SOAT2 SPIRE2 SPTLC3 SSTR5 ST14 STX4 TAAR1 TACR3 TARS2 TCF7L2 TLE3 TLR7 TLR8 TLR9 TNK2 TOP1 TOP2A TP53 TPO TRPM2 TRPM7 TRPM8 TRPV1 TRPV2 TRPV4 TUBB6 UGT1A10 UGT3A1 VARS1 VEGFC VIPR1 WARS1 WEE1 YARS1
